Paper: PMC3570524
Source: Rummagene, which extracts columns of genes from supplementary tables. Genes are given as human symbols even where the study used another organism, and not in the table's order.

Column: pone.0056383.s006.docx-0-Human_Ortholog1
Caption: the identified EH interactors as obtained from literature searches and Wormbase (Table 2 and **Table S1**)  Some characteristics of EH-interactors are reported. This Table represents an extended version of Table 2 of the main text. 1 Human orthologues were identified through NCBI Homologene or by BLAST searches. (-) indicates that no human orthologue is immediately apparent; (*) indicates putative orthologue (best guess). 2 Previously known interactions between EH-containing proteins and EH-interactors were obtained from Wormbase (WB) or through a literature search. When the EH-containing protein is indicated (e.g. EHS-1), the physical interaction with the interactor has been described; when the gene is indicated (e.g. ehs-1), the genetic interaction between the genes has been described. (**), in the case of TFG-1, an interaction with the SH3 domains of ITSN-1 was described, by Y2H [3], and TFG-1 was identified by mass-spec in anti-ITSN-1 immunoprecipitates [3]. 3 Descriptions were taken from Wormbase (biological processes) and manually edited. N/A, not annotated. 4 The expression patterns in C. elegans were derived from Wormbase. NS, nervous system; INT, intestine; PHA, pharynx; BWM, body wall muscles; VPC, vulval precursor cells; VPC-de, VPC descendants; HYP, hypodermis; EMBR, expressed during embryogenesis; VM, vulval muscle; RS, reproductive system; EPI, epidermis; N/A, not annotated. 5 Functions in mammals were derived from gene Ontology, NCBI (processes only). 6 Functional categories were derived from the Wormbase database, from the Gene Ontology database, from literature data or inferred from functions of the human homolog. END, endocytosis; TRA, membrane and vesicular traffic; UB/DEG, ubiquitin system and protein degradation; ACT, actin dynamics; miRNA, miRNA function; MET, metabolism; APO, apoptosis; SIG, signaling; TRAN, transcription; REPL, DNA replication; REPA, DNA repair; UNKN, unknown. (?) indicates hypothetical function.(DOCX)  Click here for additional data file
Genes (13): EPN1, DAB1, TFG, VTA1, UBQLN1, SORBS3, ALDH7A1, PDCD6IP, PCYT2, AAK1, CAP1, DLAT, PCNA
